Gene lists read by software from the paper's tables and supplementary files (Rummagene). Names were converted to human gene symbols, whatever the organism studied; row order is not kept.

Genes (17): BRCA1, CBL, CYLD, HERC2, KITLG, RNF167, RNF168, RNF220, RNF8, STAMBP, TNFAIP3, TRAF3, TRAF6, UBA6, UBE2K, USP46, USP7
Column: nihms-1612183.nxml--Ubiquitin_enzyme
Caption: generates linear chains [3]. All ubiquitin enzymes discussed in this review are summarized in **Table 1**  Ubiquitin enzymes and their characteristics discussed in this articleUBA6Ubc13UbcH5cUbcH7UbcH8UBE2KUev1ABRCA1CBLHERC2LUBACNedd4Nedd4–2 (Nedd4L)ParkinRNF8RNF76/TRIM27RNF167RNF168RNF220SCFSCFβTrCPTRAF3TRAF6A20AMSHCYLDUSP7USP8/UBPYUSP46

Genes (14): APP, CYLD, HERC2, MAGEL2, NEDD4, PRKN, PSEN1, RNF8, SNCA, TARDBP, UBA6, UBQLN1, USP7, USP8
Column: nihms-1612183.nxml--Gene_Protein

Paper: PMC9229342
